Paper: PMC8027646
Gene lists read by software from the paper's tables and supplementary files (Rummagene). Names were converted to human gene symbols, whatever the organism studied; row order is not kept.

Column: 41598_2021_Article_87211.nxml--Gene
Caption: with elevated risk for RRIs (adjusted odds ratio [aOR], 1.55; 95% confidence interval [CI], 1.14–**2**)  The association between minor alleles at studied single nucleotide polymorphisms of innate immune genes and recurrent respiratory infectionsIFI44LIFIH1IL4IL6IL10IL17AMBL2TLR4TLR2TNF
Genes (10): IFI44L, IL4, IL17A, TNF, IFIH1, TLR2, TLR4, IL10, IL6, MBL2
